Paper: PMC13594076
Source: Rummagene, which extracts columns of genes from supplementary tables. Genes are given as human symbols even where the study used another organism, and not in the table's order.

Column: 18_2026_6345_MOESM1_ESM.docx-5-Gene_Name
Genes (28): USP38, MYH9, TPM4, RTCB, FXR1, KRT10, MYH14, PABPC4, HSPA9, ATP1A1, CLTC, KRT14, HSP90AA1, HNRNPK, CLINT1, EPHA2, ACTB, EIF4A3, TAF15, UPF1, EMD, TUBB2B, TPM3, ATXN2L, DDX3X, RPS3, ELAVL1, LEMD2
